Paper: PMC3216894 (part 1 of 2)
Gene lists read by software from the paper's tables and supplementary files (Rummagene). Names were converted to human gene symbols, whatever the organism studied; row order is not kept.

Column: 1471-2407-11-450-S1.XLS-genes_to_excel_20090528-P1_N_k27
Caption: two CRC patients, for which the profiles in normal mucosa have previously been generated [**1**]  Additional file 1Marked genes: Lists of genes enriched with H3K4me3 or H3K27me3 in patient material or cell line  Click here for file
Genes (1422): EML1 SYCN SLC10A4 CHST9 POU3F2 FBN1 CCDC177 SATL1 MAPK12 COL19A1 ITPRIPL1 TFAP2A TFAP2C SYPL2 XPA PTPRT FXYD6 BNIP3 ADAMTS3 KCNQ3 JAZF1 GDNF NKX2-3 FLNC MMP2 XAGE5 LMO1 ZNF562 EGR3 TIAM1 SRRM4 SPEG NALCN CYP11A1 NEUROG1 NLRP1 PRRC2B NKAIN4 ZBTB33 LAYN RASSF8 TMEM74 CPEB1 DPYSL5 CHAT MRC2 EMX1 S1PR5 MARCHF4 GNAS TBR1 TET1 SLC1A3 GPC1 MDGA2 COL1A1 RRAGD IGDCC3 FBLN5 DOK6 SLC13A5 ASIC4 GHSR CALB1 LHX6 COL12A1 KLHL14 ALK C12orf42 LIN28B PRRX1 NR2F1 ATP6V1B2 BTK DACT3 TOP1 UCN3 OTX1 HAP1 ONECUT1 BRSK2 RTBDN FCGR1A HS3ST4 IGDCC4 DLX1 KCNA2 SKAP1 DZIP1 DAB1 PLD5 SEZ6L PRDM13 SSX7 POPDC3 LMO2 FAT4 CFAP65 PDK3 GJA1 PALM2AKAP2 ETV5 ITGA4 RUNX2 GJB6 VSTM4 DMRTA2 IL18RAP SPAG6 BTNL2 TACR1 HTRA1 HMX2 JPH4 SMOC1 HRK SULF1 PPP1R16B FBXO27 RASSF5 NELL1 OSR1 DLX3 KCNC3 BMERB1 CACNG2 PTGIS PNMA2 CCN1 PRG2 RORA GDF10 BMP7 MEDAG PRRX2 COL25A1 ASTN1 LMO3 GALR1 LHX9 HCN4 LYPD1 CNKSR2 VEGFC CR1 SLC16A12 FBXO40 NES TACSTD2 GRIA3 DUOX2 TRIM7 SPTB CFAP161 ZNF804A PPP1R12C PRSS35 UNCX TCEAL2 NODAL DRC11 QRFPR CAMK1G C20orf141 HCK CCKBR SLC6A5 TMEM255B NOS1 DYSF WNT10B FBXO17 GABBR2 LRRC58 PGA5 HAMP TM6SF1 PPP4R4 CRCT1 FBXL7 PNOC CRHBP RGS4 ARHGEF11 TNNT2 SKOR1 TRIO TELO2 WNK3 CGB7 IQSEC2 APCDD1 MICB SNAP91 HAND1 YPEL4 TSPEAR CNRIP1 LHX5 SCN10A MYT1 ANTXR1 ACTA1 SGK1 SCUBE1 ADRA1A MSC DLL3 ULBP1 NELFCD FGF3 ADAMTS8 SGIP1 CALHM6 CDH22 INHBB UCP1 SYCP2L CYS1 HMGCLL1 SV2B LIX1L STK32B MGAT3 HTR2C STX2 RAMP3 PHOSPHO1 SYT15 PAX6 GREB1L NPAS1 PLEKHO1 SYN2 GSG1 AK5 NEFL THY1 SLC6A11 SEMA7A ADAM11 SLC16A6 NSG1 CXCR4 NXPH1 KIFC3 ZIC2 FGF19 RGS17 RAB3IL1 OR4D1 RFX6 NRG2 FOXD4 SIM1 PRMT8 CHST7 CALCR CEP85L SHC4 PLAAT5 LRRN1 SLC13A3 CHST10 KCNJ4 CDKN2A LOXL4 ADCY2 SMOC2 ODAD2 BMPER DIO3 RSPH4A HEY2 EVX1 FBN2 B3GAT1 EVX2 CLTRN TRIM67 RGS6 KCNK17 FOXD4L4 SUSD4 MAGED4 LEF1 NXN MSX2 RNF180 PDE4DIP HOXC8 PRR5 ARHGEF6 MMP25 SP8 TENM2 CARTPT TAL1 RNF182 CXCL14 CLMP HBA1 VAX2 IGFBP5 BMPR1B SDC2 CREG2 CDH6 NCAN MDFI APCDD1L CPAMD8 HOXC6 G6PC1 LHX1 PEAK3 PDE4D EGFL6 SOBP HPSE2 CDH11 LAMP5 FLI1 LGI3 NKX2-2 EMX2 HLF NSFL1C SFMBT2 CALCA NXPH2 ANKRD34B GRIK2 GJB2 GAD1 ZEB1 MEGF11 VSIG4 DUOXA2 P3H3 CRHR1 NTRK3 UNC5C OLIG2 NOX4 ARID3C MTCL3 DUSP4 RGS9BP EN1 DTNA BASP1 ZBTB8A LRP1B EMP1 EVL MCOLN3 AFF3 ALKAL1 FAM78A PXDN GJA5 POU4F1 NR2E1 ARHGAP9 SLC35G2 KIRREL2 CACNA2D1 PDE1C HRH2 CYP2E1 ANKRD29 NR1H2 ST8SIA3 CPVL GPM6A SIX4 CRABP2 IGF2 TSHZ3 PREX2 CACNA2D3 THPO GSC2 OSGIN2 BCOR FOXG1 ERC2 PROK2 ROR1 PRDM6 FAM20A VAX1 CHST1 WIPF1 GPR83 TFAP2D GUCY2D NLGN4X TGFB2 GRID2 CACNA1A PCSK2 RASSF2 WT1 SCN8A IQUB SFTPC ALX3 EDA2R TFPI2 BRINP2 KCNK4 PRMT3 CNTN2 PAX3 LRRC71 GPR139 VSTM2A DDT PRUNE2 DIPK1B GEMIN8 NTSR1 TLE4 KCNH2 HEMGN NRK FGF14 BHLHE22 C12orf56 ALDH1A2 BEND4 PIK3CD PRAMEF9 NRN1 DNAH2 DNAH11 GDF6 NR0B1 ADAMTS7 TMEM179 SLITRK5 TNC RAB33A EIF4E3 TTLL7 UBLCP1 ELOVL2 CACNB4 PRDM8 GABRA1 SHOX2 TMEM47 LMX1B HJV FOXO3 CDO1 MAP1B DLX5 TSPAN33 KIF26B SOX2 SPIRE1 IKZF3 WNT16 EXOC3L2 TAFA5 STX11 DCC MATN3 ESYT3 MEOX2 FAM43B FOXE1 FUT9 S100G HS3ST6 TMEM74B FLT1 INSM1 ELAVL2 IRX5 RUNX1T1 ZEB2 SYNGR1 SLC6A4 DPYSL3 NAALAD2 NELL2 SYT3 GLB1L3 SALL3 CREB5 HOMER1 LRRTM1 KCND3 CA10 ADCYAP1 SHH DLC1 EOMES EVA1A DST JAK3 LBX1 TDRD10 IRX6 ATP1B2 PITX1 TBX2 CATSPER4 MSI1 FOXC2 EZH2 LRRC49 TUBB6 ARMC3 MAD2L2 STAC2 CBX2 ELANE PDGFRA NOTUM NAV2 CPNE5 HOXD13 LHFPL6 REG3A NGFR LRP2 CACNG8 WNT2 BCKDHB MCF2L2 HTR7 GJE1 ETNK2 ANO2 ADAMTS1 VIPR2 MGARP PHACTR1 PKNOX2 BMAL1 HOXC12 QKI NFE2 RIPPLY3 PIN4 KCTD8 DNER SLIT2 PDZD2 SCD5 HOXD12 FEZ1 GPNMB ZIC4 MYO5A RFX4 CXorf58 KIRREL3 ARSG IL1RAPL2 CD300LB FBXL2 UBE3C CNMD SNCA BRINP3 ASTN2 CALY TLR2 GJD4 ST8SIA2 NXPH3 MAP6 PGGHG ANXA6 STC2 CDK14 TSHZ2 ARHGAP29 KCNK3 GRID1 CDH4 LARP6 PCDH9 TMEM145 PDE4A PTH1R RBP4 FOXL1 PDE2A KCNAB1 KCND2 POMC SPOCK3 NEUROD1 MAMDC2 VSX2 UBTD1 OLFM3 RHOBTB2 SLC26A9 TMEM130 RAB12 TMEM91 NOTCH3 BTG4 NEUROG3 SLC1A2 PRIMA1 RAB9A USP26 ARK2C PCDH8 OTP KCNG1 CHST2 MPP2 ATP1B4 DACH2 CBX8 GPC5 AATF TMEM163 SHISA4 FEV ST3GAL6 COCH SPATS1 POU3F4 HABP4 KCNF1 NRXN2 TIMP3 RPRM ITGA5 POU4F3 STC1 BNC2 SOX5 CILP2 FRMPD4 RNASEH2B PAX5 CCBE1 ISM2 CH25H CDH23 GPRC5B PURG TMEM178A BPTF NFATC1 ANO3 GABRA4 CSRNP1 RIPOR1 MYOD1 CSTF2 TLR8 HYCC1 SGCE HES3 KLF7 MYO3A GFI1B OTOP1 ARHGEF9 DPF1 VCAN GALNT14 IGFBP2 MME GATA4 DEFB104A DHX36 RGS7BP KIF5A THBS4 PRICKLE1 FEZF1 RIMBP2 ISL1 FAM163A SOX21 CSPG5 MKX BMP15 OTX2 CPXM1 GFI1 PHOX2A NPPC CLSTN2 RASL12 HCRTR2 MTNR1B KCNK12 PPP1R1A NPTX2 RAX SERPINB5 ATOH8 NKX6-1 CACNG7 HTR1B ASCL1 OLIG1 KCNC1 MOXD1 ERBB4 IGF2BP1 UCHL1 GATA2 SYT6 UBE2G1 MXD4 TLX1 REG1A ADAMTS12 DLG3 NPPB FGF2 BSND CYP26A1 MEIS3 KCNN1 MTUS2 TBX5 GAL ITGA11 DKK3 KLHL15 PLXND1 MPHOSPH6 CYP46A1 ARX SEZ6 ADAM12 IGF2BP3 RBPMS NEURL1 A4GALT GPR88 OLIG3 JAM3 SLC9A5 BTBD6 ARL4C EGFLAM CCDC185 PTHLH CRABP1 KCNH1 DCHS1 HBZ PLAAT1 TMEM266 GLS2 MLNR KCNK13 SLC9A3 CDH13 LRCH2 HFM1 FOXB1 JAM2 CEBPD COL6A3 DBX1 RSPO2 MYF5 ST8SIA4 ELMO1 PCDH11Y DTX1 CSRP2 TRIM71 ACADL BACH2 UNC5D PTF1A ANKRD24 EBF1 SYTL4 PITX2 TINCR NKX3-1 IKZF1 EMILIN2 RTN1 CHST11 CDH7 DUSP26 HAPLN2 FOXN4 VAV3 COL13A1 TRHDE TUB GREM1 ODAPH CDH26 TBX15 PTGER2 COL24A1 FOXD4L1 CNTFR COL5A3 TNFRSF8 IRF4 NIBAN1 AFAP1L1 PCDH19 TCF15 CCDC80 SALL4 SH2D5 MICU3 ETNPPL GLDC GPR85 CD70 GRK3 SFRP2 FST PRKCA GRP ELAVL4 EDARADD REG1B C10orf53 AGAP2 BARX1 MAST1 KCNQ5 WWTR1 RAB31 STOX2 SPOCK2 SCARF2 NCKAP1 KLF14 ASCL4 GNGT2 PHACTR3 GNAO1 ZACN CHRDL2 MGLL CCNO KCNIP1 SNCAIP BARHL1 MYOCD FGF4 SRPX KCNK2 SLC32A1 DSC3 IFNL3 CYRIA ADARB2 ZIC1 HOXC5 PAX9 KCNA7 GPM6B CGB8 SEMA5B GPR84 SLC22A17 CYP24A1 GPR12 CAMK2B GSX2 CNNM1 SLC17A7 KRT28 CMTM3 ILDR2 DPP6 LMOD1 ADGRB3 AVPR1A MDGA1 FAM162B VTI1B PVALB MAGI2 HTR3A FGF5 CTPS2 SLC22A3 SNAI2 CADM3 RGL1 LPO POU4F2 SCML2 GPR158 CNIH3 LEPR ANK1 FEZF2 IL1RAPL1 DIRAS2 COXFA4L2 HS6ST1 LIN28A PYGO1 B3GAT2 CSMD3 SIX3 TESC SLC30A3 RNF150 DMRT1 OTOP2 EFNA5 ADAMTS2 TBX18 BRSK1 SYT10 VAMP4 CORO2B DGKI ZDHHC22 NPY AMOTL1 SALL2 AMPH PTPRZ1 DPEP1 XKRX WNT10A AKAP12 CNTNAP3 LYZL4 MMD2 ARHGEF25 FMNL3 TMEM132E LY6H BATF3 CCDC63 TRIM72 SERPING1 DOK5 RAI2 NPL CNTN5 MYH10 SLC8A3 EBF3 IRX4 C1QTNF4 SYT9 LGR5 FAM124A PAX7 FGR RPS6KA2 GRIA4 ATP5MC2 B4GALNT1 SYNDIG1 GABRA2 ADD2 IGFBP1 KCNIP4 GNAL ANKRD34A SMO NCALD PCDH11X PLCXD3 WDR86 MTMR9 CHRDL1 DLX6 BLVRA ADORA1 MCC CUX2 CCNA1 AUTS2 WNT3 MEIS2 NPAS3 SIX2 NUDT10 FNDC1 PHOX2B NTRK1 ADAMTS18 C14orf39 CRYBA2 FOXC1 TAFA4 RBMS1 RELN PTCHD1 CACNA1H TCF7 ARPP21 FADS2 SLC8A2 LAMA1 FGF20 HGF ATP2B2 SLC30A10 FOXD1 CBX6 PKP1 F10 KCNH3 VWA2 PRDM12 C1QL2 ATP2A3 KCNA5 OTOP3 STARD8 ASIC1 SCN1B FERMT2 NOVA2 SSX3 NKAIN3 LRAT ZNF804B SHISA2 RCAN2 TRPC4 CCDC3 CACNA1C HOXC9 ST8SIA5 WSCD2 CLDN10 PRR16 FYN AOC3 ANKS1B KCNN3 BOC CTTNBP2 RSPO1 DRD2 TWIST1 GFRA2 CRTAC1 USP44 S1PR3 GSDME CERS4 ANKDD1A CCK MAB21L1 DNAJC6 LIMS2 ST6GALNAC5 CBLN1 GPR68 NRP2 PCDH10 TSPAN8 REEP1 RXRG PDZD11 GPR4 IGFL3 UBE2E2 CLEC11A ALOX15 NHLH2 LHX4 NEGR1 RSPO4 ATP8B2 LITAF EYA4 PLPPR4 HMCN1 HS3ST3A1 RTL5 ABHD17B SOX7 TCF21 ARNT2 SYDE1 FSTL4 ABCC9 ITGA8 PFKFB1 C1QL1 BAALC GRIK3 VGF ELOVL5 KLK7 NRIP3 ARHGAP22 ARHGAP10 RIPOR2 VWCE ZNF483 NTNG2 CAMK2N2 DLX4 IRX3 TRIM54 HOXC11 F13A1 WNT9B SLFN13 IL11 ALOXE3 CPNE4 TNFRSF19 DHH INSRR ONECUT2 PPM1E CIART FRMPD1 LRRTM4 MCTP1 SLIT1 NCAM1 SNX12 GAS1 HAND2 DPYSL2 FAM131B CCNP SLC34A2 PITX3 BDNF MMP9 ARHGAP20 RHBDL3 COL15A1 CIDEA PRRT3 PON1 BTN1A1 DRAXIN PDE1B C1QL4 FAM3B NUDT11 ADAMTS9 IGFBP6 GRIN3B CERKL FGFR1 GBX2 KCNA1 MEIS1 ST8SIA1 MYH11 RGMA PCSK1 PCDH7 IGSF21 SORCS1 SLC17A6 KLC3 GSC RNF175 CSMD2 ATOH1 CAV1 BMP6 SP6 SLIT3 DLX2 MINAR1 COL2A1 PAPPA LRFN5 CHST15 COL23A1 OSR2 ZBTB46 TMEFF2 VASH2 COLGALT2 KCNJ6 ESR2 CLIP4 RAPH1 RPRML CLVS2 TFAP2B KCNK10 CCNB1 CD34 SCTR LAMC1 CCDC136 NDP TCF4 STMN2 GLT8D2 EPHA7 PHC2 KLK11 PLCG2 CARMIL2 SIRPB2 SRPX2 PTX3 DPY19L2 EFNB3 RGS7 DGKG PACSIN3 CDCA7 PDE8B HLA-DPA1 CTNND2 ITGA9 RIMS1 MSX1 NTRK2 PAX1 CYP26B1 SCUBE3 RTN4RL2 GALNT16 RORB SSTR2 ARSI IGFBP3 GFRA3 BRF1 KCNA6 TAFA2 DGKZ PAMR1 DOCK3 PIANP LAMA5 PREX1 CELF4 SLITRK3 SIX1 GABBR1 HOXC4 SLC4A11 FOLH1 NBEA NRCAM ESX1 DDAH1 HIC1 ROBO2 HOXD10 PODN GDF7 PTPRU EPHA6 ENO2 HS3ST2 LHFPL3 DNAL4 ANO1 HTRA3 PLEKHA4 TAC1 PDPN VENTX FBXL16 ANO4 HECW1 MMP16 NDRG4 HOXC13 PHLDB1 COL8A1 NLGN1 ZFYVE27 SPSB4 GOLGA7B ROBO3 HTR2A VWC2 ISLR2 NRDC ADAMTS5 PAQR6 ELMOD1 NKX2-5 KRT222 COL4A4 DSE LUZP2 TLCD5 RGS20 COL4A3 KCNJ10 SLC18A2 TEKT2 TCHH GP1BB GPC6 KLK10 RIPPLY2 PHYHIPL SPON2 GUCY1A2 GCM2 ALX4 COL4A1 ISL2 ITIH5 SULT4A1 HHIP MUCL3 HVCN1 CACNA1E NRROS DAAM2 PRKCG HOXC10 PRDM14 LPL PSD2 PLAT PPP2R2B NOM1 CNPY1 PAQR9 NPY2R NR1D2 GRIN2C AP1S2 WNT6 SLC6A15 CYP1A1 RFTN1 ATRNL1 GRIN3A KCNK9 NMNAT2 TFDP3 PTH2R ARMCX2 DKK2 POPDC1 MLYCD RAB11FIP4 KRT31 LGI2 SHOX AMER2 NTNG1 TMEM108 TBX1 VGLL2 DAPK1 PCOLCE2 CACNG4 ABCC8 SHE CHD5 COLEC12 ARMH4 TBL1X SLC6A1 LMX1A NEUROD2 ADAM23 B4GALNT4 HBM SLC35F3 SLC24A4 KLK13 NPBWR1 SALL1 GFPT2 MAL GFRA1 ABCC4 MPPED2 DUSP5 NCAM2 ELOVL4 MATK SLC18A3 TAGAP CADM1 NRG1 EFEMP1 HLA-DOA KCTD1 RSPO3 DLGAP4 SMIM43 FJX1 NMU LINGO1 SIX6 TSLP ITPR1 AQP6 CHST8 PROKR1 KCNE1 CDH2 TRIB2 C14orf132 TNNT1 GLIS1

Column: 1471-2407-11-450-S1.XLS-genes_to_excel_20090528-P1_T_k27
Genes (1620): GINM1 IRX1 ATOH8 OR6C70 TMEM163 MYOM2 SH2D5 SLC1A6 RAB15 MUCL3 PAX3 NDP ST8SIA6 SBSPON SLC6A13 CALB1 NMNAT2 CABP1 GRHL3 IL17RB SHCBP1L KCNIP4 RIMKLA SPART GFI1B NFE2 PLD5 MAB21L1 INA KCNA7 CPXM2 ROBO3 CXorf58 XXYLT1 TNS1 DSCAML1 TUBA4A COL8A1 CACNG4 SLC5A7 CHRNA2 BICRAL FOXC2 ADRA1B FIP1L1 GJA1 TRIM36 TMEM178A MUC15 SPOCK1 PPP1R1A G6PC1 SMPD2 KRTAP9-4 CNNM1 CHRNB1 HOXB6 POU3F2 CDH6 FGF3 RNF175 ACHE PLXNA2 STC1 CDKN1C SPIB LHX1 MPHOSPH6 BSN DUSP26 HSD17B14 GSX2 ASCL2 HLA-DQB2 HLF TFAP2A WNT10A DHH SLC7A8 GBX2 MED1 PHOX2A RASA2 GAD1 PPIL6 SLC45A3 PAX5 IFNL3 CREG2 XPC BMP3 MLPH PDE1C SUZ12 PIK3C2B UST FYTTD1 PAX6 GABBR2 GMPR CLMB OSBPL1A SPATA3 SMO MECOM VSX2 PLAAT5 G0S2 KCNK3 LRIG3 EIF3J PACS1 MNX1 HS3ST6 AQP6 IRX4 RBP4 ISL1 CDH8 KRTAP9-2 TRIM58 MMP25 PRIMA1 HOXD1 NRXN1 POMC SPOCK2 SIX4 ZBTB21 RAPH1 EXOC3L2 NRG2 HAS3 KCNN3 RHOBTB2 FEZF2 PRKG1 ARHGAP20 PTGDR SPSB1 HTR2A COL9A2 PPM1E UCHL1 CYP24A1 PCSK1 ATXN7L2 AGO3 DDAH1 TRMU TBR1 NTNG2 PDE8A HEY1 ADAM12 CFTR ASAP3 BAG3 ABCA3 PPP1R17 SLC6A3 UNCX ADAM23 PAQR9 A4GALT DNER SLCO2A1 RAVER1 GPR12 THBD XRCC3 FZD2 ERGIC2 SYNDIG1 SSTR2 CNTFR ARPP21 HDGFL3 IRF2BP1 RAMP2 SCO2 HAP1 HENMT1 PTPN14 SEMA6D TRNT1 KIF19 NCAN TEAD4 PANX3 FGFRL1 PIP4P1 SCUBE1 LMO1 FRMPD1 PRLHR B4GALNT2 NEFL CELF4 NELFCD SEC14L4 ERG GRIN2A NXF2 CYP26A1 HOXC9 PAX9 RNF128 TCERG1L EPO NR4A3 FOXD4 WNT16 FGF5 NIPA2 SOX1 METTL9 SRPX CACNG2 FERMT2 ZDHHC22 TDRP ARL5B CCK SMOC1 ENTPD2 MARCHF4 GDF7 HBZ DDX51 ACKR3 SH3GL2 GHSR SAMD1 OTX2 CDX2 WNT7A NPAS1 PCBD2 GSTM3 CADM3 DND1 PPP1R9B WT1 NEUROG2 MOS KRTAP9-3 CRX SCGN PLXDC2 SOX7 BDNF CCL8 PRPH NHLH2 TBL1X MAP6 TTLL2 KCNC1 GP5 MMP16 FGF14 TWIST1 CHST3 EML1 CRMP1 PCSK2 B3GAT1 GATA1 WDFY2 KRTAP17-1 SLC32A1 RASIP1 CCND2 CHRDL2 CRHR1 DPY19L2 OR4D1 ZER1 S100A7 NUAK1 GRIN3B SLC34A2 ALX3 ACAN DLX3 KCNC3 OTUD1 C12orf56 IL10RA NOVA1 BMPER SHE TAFA4 FRMD4A ERRFI1 P3H3 CCDC185 ZFPM1 PDLIM3 C7orf33 E2F1 RXRG BCAN PRDM6 FCGBP TMEM255B GATA2 HOXC10 WNT5A PHACTR3 FAM131B LRP2 TGFBI PLEKHA7 RTN2 RGS20 NPAS3 SKOR1 PPM1H PDZD4 ART3 ROR1 TRIP11 DLL3 VSNL1 SPIRE2 KLHL15 SLC1A2 N4BP1 FBN3 TBX20 CLIC6 TRRAP CALY SUSD4 TXNRD3 PIF1 ZNF276 MMP9 NLGN2 AS3MT FOXB1 FEZ1 RESP18 NKX2-8 PGA3 EOMES B3GALT4 ADD2 DNAI2 DAZAP1 MAGI3 FOXO3 KCNA1 PKNOX2 NEFM WNT1 GAS2 ITIH5 CACNG8 FGF8 GALR2 MB21D2 SLC9A5 KDM4B CADM1 DIO3 FBXO2 CHST8 PIANP RAB6C MAPT LRRC71 DIRAS2 C6orf141 NSG1 HNRNPAB TESK1 HOXC8 EVX1 HS6ST1 LPO ZNF215 NR6A1 GRIK5 IFNL2 PIP5KL1 ZSCAN2 RFX4 CRH SLC17A1 SLC24A3 PAPPA DLK1 CEP162 TCHH LAMA3 SP3 STXBP5L RNF180 SP6 MAL2 VAV2 ANK1 VAT1 HBM WSCD1 VAV3 MICU3 PDE4DIP MAK16 MAST1 NMU BMP6 PCDH9 SOX9 BRINP2 CDO1 LAIR2 S1PR5 STXBP6 ACKR1 GPM6B CDH3 KCNH2 PDZD2 THPO NUDT11 HTRA1 GLT1D1 COL23A1 GUCY1A2 AMER2 NOC4L CNTN5 NEUROD2 SNAP29 USP25 PRG2 NAP1L3 DLK2 RSPO2 DEFA3 ERAS DBX2 PNKP PDZD8 PDYN CLK2 ZNF662 FGF19 CIC SPO11 GSC IL11 LPL SLC12A8 LAMB1 RUBCNL CLTCL1 KLK4 COL2A1 ITGA8 IGF2 TNFRSF8 LEF1 CD1D SLC26A2 ONECUT2 ST8SIA3 TJP1 NEUROG3 GRHL2 ARHGAP22 SLC6A2 IGF2BP1 HES2 CCNJ ARL8A SALL1 PAPLN POU4F1 C12orf42 GRP COTL1 SOX3 NKX2-2 MACROH2A2 WNT6 SALL4 DNAJC6 RBPMS2 CRTAC1 PRMT8 F13A1 RASGRF1 KLK3 NLGN1 CDC42EP4 NAPEPLD PHF21B DLL4 NOVA2 SRCIN1 SORCS1 FOXA2 COXFA4L2 BARX2 MYOD1 FOXL1 HS3ST4 IMPDH2 CYS1 PDLIM5 BUD23 PAX7 PRDM13 TAMALIN SLC18A3 OTX1 SRSF9 TRPS1 MEDAG PRP4K GPR85 PPP1R12C SOX11 FGD1 AFDN SLC26A5 DPF1 PODXL RIPK4 ELOVL3 MBOAT2 CHRNA7 KCNQ3 DIDO1 CYP2A13 KCNJ9 SMARCD3 AP2A2 HOXD11 NRXN3 ARHGEF26 PCDH1 C1QTNF2 CDK5R2 SPSB3 GDF6 GRIN3A VGLL2 NCALD NECTIN2 CALCR TNK1 SATB2 PDE11A GLB1L3 LMX1B EBF1 PPP1R3B MYRIP TFAM KCNF1 CREB3L1 ELOVL4 CPVL ASPNAT POU3F4 BMP7 CACNA1C VWCE SAA4 ALOX12B GPRIN2 IGSF9 HOXB4 FGFR1 CYP26C1 CCDC27 RNF220 CHAD PAX2 CBX2 SMOX GFRA1 RPL38 JUND SYNE2 DKKL1 PGA5 PTPRF RFX6 FGF23 POLR2E OR56A4 DMRT1 NEUROD6 TUBB6 PCDH20 ARVCF MS4A4A OR13D1 NRN1 GPRIN3 RBPJ ISLR2 CDH23 TLX1 KLK10 SPATS1 MLX PYGO1 SEMA6A KCNJ15 PLAGL1 CNRIP1 MBOAT1 DCLK2 SYN2 SH3GLB2 ADAMTS8 CHRD FOXE1 ADCY2 RIPPLY2 SGCE GATA4 CELF3 MAN1B1 RIPPLY3 GCM2 OTP SLC6A11 ARNT2 SEMA5A CNTNAP3 HAPLN2 NIBAN1 OR4F5 BEND4 DICER1 SEZ6L B4GALNT1 HELT ACSL6 FAM110C SLC16A11 PHF20L1 FOXQ1 MRPL15 SOX2 THEM6 RGS9 SNAP91 TAFA5 ELAVL2 HMGN2 PRRX1 TTLL11 NRG1 EGFL6 RASGRF2 AHCTF1 MARCHF5 DUSP6 VAX1 DRC8 PTHLH NKX6-1 SFRP1 PKN3 PROX1 TBX18 SPIRE1 ATP13A4 UIMC1 NOG RGMA ERC2 IQSEC2 FGF9 IGH TKTL2 CHL1 BMPR1B PNMA2 PAX1 POU3F1 B3GAT2 MUC4 OGFOD2 SCT CDKN2A CELF2 KCNA3 FOXD4L1 WDR54 ACO1 FGFR2 PDE2A TRIM71 JAG2 ANOS1 ZAR1 PATE1 CPEB3 MSX2 NDRG4 FOXC1 MYO3A CPLX2 LONRF3 MARVELD1 SPAG11B TUBA1B EPB41L4B TSPAN33 HAPLN1 BOC ETV5 MEIS3 HS6ST3 PRRG4 TMEM59L KHDRBS3 ARMH4 SLC22A6 POU2F2 STXBP1 RTN4RL1 EXO5 PCDH7 SDC3 MAP7D2 TRAF7 PTPN3 CACNA2D3 CACNA1H MSX1 FAM153A SLC13A3 MSI1 KCNA4 TAL1 STAU2 GRM1 DDHD2 RORB ELAPOR1 FMNL1 EMX1 SOX17 STC2 TCEAL2 CLIC4 DCHS1 PTH2R RNF157 GFRA4 RFX2 SCGB1D4 LRAT UCP1 IQGAP2 SPTSSB NTRK2 SIM1 NPY2R AFAP1L1 LILRB4 TAS2R40 PLCB1 SALL2 MAPRE3 DRC11 NEURL1 EPB41L4A EXTL3 UNC5B TM2D3 RAPGEFL1 NKX2-5 CDH4 MTA1 PDK3 CACNB2 CDS2 CCN1 MCM7 HMX2 IGFBP5 CMTM2 CRTC1 WNT2 CFAP65 SPARC EPN1 FAM162B EIF6 SCNN1G HBA2 WWTR1 COL13A1 SYNGAP1 NPY5R FBXO44 NEUROG1 FOXN3 CSMD3 MYOCD KCNK4 DCC SLC17A7 MARCKSL1 CYFIP1 NCAM1 MKX NAV2 SACK1H CPAMD8 ELAVL4 RCAN2 KCNH5 PEX7 BACH2 FZD3 PDE5A RIPOR2 MPPED2 ROBO2 DNAL4 ACTA1 ST8SIA5 SFRP2 CYP2A7 GJE1 CTBP2 PAMR1 CRCT1 NET1 NXPH1 DPYSL3 GRIA1 ZPLD1 EML5 CACNG7 PVALB SMAD2 CLCN4 POLE SLC1A1 EVA1A TRIM41 SRSF6 TIAM1 NPR1 IGSF11 SKP1 TOB1 BMP2 CIB4 LRRC55 OSR2 IKZF1 SPAG6 HSPA12A FOXD3 ADGRV1 GPR161 F8A3 THAP7 RAB9B CIROZ FZD7 ODAD2 DGKZ NXPH4 ZIC2 APC2 SLIT1 D2HGDH TPST1 EYA4 TSPAN2 GCK SHH NR2F1 PLCXD3 PTGIS ISM2 LMO2 RSPO3 ID4 KIRREL3 CD70 COL9A1 MOB3B KRTAP10-12 REST XYLT1 MTURN ABHD12 LRATD1 CDHR5 RPS6KA2 PREX2 DLC1 PRICKLE1 SERPINE2 CR1 SLITRK3 CUX2 MACF1 RUNX1T1 L1TD1 PCGF5 FLT1 TBX15 DMRTA2 PXYLP1 SGPP2 PTGER3 ADARB2 GPR132 SYPL2 TLL2 RTL4 LRMDA STOX2 HOXB13 MARK1 RANBP17 KRT28 MAL CACNA1A ECEL1 AGTR1 KRT9 SIX6 SLC22A5 CGREF1 ST6GAL2 GATA6 ESX1 MYF5 KCNH1 ACTR5 HTR7 TMEFF2 ITGA11 EPHA10 BLTP3A RIMS4 SLC8A2 COMP ADGRB2 STX3 CNMD CPEB1 C1orf159 WFDC6 APCDD1 ZNF804B CCDC102A VAMP3 CHFR RAB37 ULBP1 HTRA3 CTU1 KRTAP9-8 MGAT3 RND2 BARX1 DMD GJB6 OTOP1 RELN CD3G TMEM266 GNAL HCN4 MAGED4 GORASP2 CLDN5 FRMD4B CHD5 ASF1B SAMD14 SIX3 ZNF367 RNF182 KIRREL2 SELENOV KCNN2 ECE2 CTXN1 PCDHGA8 NXPH2 KCNIP1 SLC22A17 SNAI2 RAB3B BTN1A1 SLC35F3 GFI1 ZNF574 IRS2 TRHDE ALK LANCL1 TMOD1 CNPY1 SYT3 NES TACR1 MTCL3 CCDC85A ST6GALNAC5 FMNL2 ARHGEF25 INHA RPUSD2 DUSP4 SIM2 EPHA7 SOX21 FOXG1 WIF1 SRC RUNDC1 SEPHS1 PID1 KCTD8 PTGER1 ST3GAL5 HOXA13 LHX2 INSRR PAPOLB SEZ6 ELANE TEAD3 MLNR OSBPL6 KCTD3 GAS1 SH3PXD2B SLC35D3 KCNG1 JPH3 THBS4 CORO2B TNNT1 TIMP3 MEIS2 TRIM9 SQLE EDN3 CA14 CIMIP1 EVX2 POPDC3 DUOXA2 NETO1 LIN28A CSNK1E DMRT3 ROPN1 GABRB2 ABCC8 FBN1 TMEM80 GOLM1 LRRC47 DUSP1 TSPAN18 PGM5 RSPO1 CHSY1 HOXD13 IGFBP3 MAF1 POU3F3 NXN JAM3 ACSL1 SMIM43 BAMBI GPR6 TLL1 SHISA2 FA2H CA10 MYH13 NRP2 WNK4 TLX2 EFR3B HOXC4 EPB41L1 PTGER2 RNF150 KRABD4 STAB2 ZFP2 NKD2 ITPR1 KRT222 PTPN5 SOWAHB IHH ACTC1 EBF3 FOXD2 SULT2A1 EN1 TSLP DLX1 DUOXA1 VEGFC DPYSL2 DYNC1I1 CAMK1G CAMK4 GRPEL1 CHRND ASCL4 KCNE1 ATXN7L3 DMRT2 HP1BP3 MYH11 OTOP3 GLDC IRX5 NHERF1 NRCAM EXOSC6 COL18A1 TCF7L1 FOXF2 AMOTL1 COL11A1 DSC3 POU4F2 TSPAN5 NEUROD1 ASCL1 HES3 NPPB NEFH WNK2 SORT1 TSPEAR HOXB7 THBS1 FAM151B MINAR1 GREM1 PRDM11 TNPO1 TMEM100 SERPINB12 ARHGEF7 DOK6 TPBG NR1H2 TOB2 AMPH SLITRK5 NKAIN4 PROK2 ARID3C NEDD4L GNAS SCAF8 SLC52A1 CACNA1E OLFM2 TMEM11 HOXD9 HOXA7 HLA-G ESYT3 OR1J4 ST3GAL6 NFASC CRYBA2 ANO2 FAM124A DDHD1 GSC2 NTRK3 MAGEA11 ASTN2 PDGFD DBX1 CHAT P2RX2 SV2B CHST1 GLT8D2 LMO4 PDGFRA RDH8 KNDC1 BCAT2 RYR2 CELSR1 CITED1 LRFN2 OLIG2 HOXD8 PROM1 ST6GALNAC6 KRT1 MDGA2 HDLBP MTARC1 PLTP CCDC178 GPR26 BARHL1 TRIM24 HOXA5 RPRM ACOXL MAPK8IP2 GABRA1 PHF10 SYT10 CCNP HMGA2 CAMK2B EVL KCNA2 SLC30A10 AP4M1 C1QL4 ATOH1 IGF2BP3 ZIC4 YPEL5 SH3BP2 TMPRSS2 HUNK ASIC2 SCRT1 UBE3C PMP22 RASL10A FGF20 ANO1 SLC30A3 CERKL LHX9 MEIS1 RBMXL2 MEOX1 DLX2 ARL10 PGA4 LHX6 MEGF11 PPP4R4 DIRAS1 TFDP1 CPXM1 COLEC12 PITX2 DRD1 ELOVL2 SOCS2 LHFPL3 MAD1L1 INSM1 WNT3 MYT1 CBLN2 MT1H ERBB4 DEFB129 CBX7 GABRB1 RXFP3 USP6 MCHR2 DACT3 EMILIN2 HS3ST2 ARHGEF6 NOS1 DRD2 TSHZ2 CYP26B1 BRSK2 COL5A3 PARD3 CEBPA PFKP GRIN2B RTN1 STUM SLC6A1 OGDHL SLC7A1 IGFL1 CDHR1 GMDS KCNJ4 CCNO CYP4B1 TRAPPC10 DNAJB8 GALR1 LTF ATP12A TMEM132A TNFSF11 POU4F3 KCNK12 DPP10 LRFN5 MYCN SALL3 APOB WNT9A RBMS1 UCKL1 LRRC24 NIPAL4 TFAP2D ALDH1A2 FOXN4 DOK5 COL12A1 DTD1 PPP1R14A RGS6 HAMP KLHL14 KCNH8 CPNE5 ASIC4 NRIP3 BTG3 HOXC6 CD34 SMAD9 IQUB LMOD1 NOTCH3 CUX1 GAL IGDCC4 HOXC13 FGF11 DLX6 IL2RA CCDC63 SOX5 HOXB8 FAM43B DZIP1 PARP10 SPSB4 HBA1 CXXC5 IGFBP6 PSMB2 SCTR UCK2 CLN6 IGFBP2 TFAP2B CXCR4 DLG3 NKX3-1 MYCL MIXL1 SIRT7 C1S CT47A11 GDF10 SHOX2 COL4A2 EMID1 CDH22 RAB12 AK5 MCOLN3 OSR1 ANTXR1 LIMS2 MMP24 MOXD1 CRYM FBXO17 VWC2 DHRS13 HAND1 LRATD2 KLHL13 KCNMA1 SPRED3 JPT1 NKX2-3 RAI2 GNB1 ZIC1 NRXN2 HOXC12 OLIG3 IKZF2 KLHL22 DLX5 ETNPPL NTRK1 C14orf39 HOXB9 PKN1 PDE8B SCN1B GJB2 PCDHGB4 LHX5 SLITRK4 MALL AKR7L HOXD3 TTC9B VCAN IRF4 AFF3 STMN4 SP7 PDE4A ZACN ARSB SFTPC CALCA PCDH10 ONECUT1 ZIC5 EBI3 RGS7 OLFM1 HPN JPH4 TUBA8 NELL1 SCN4B YIF1A DPYSL5 INTS15 DST FSTL1 NOTUM PPP1R13B PPP1R14C CLSTN2 TBX2 HECW1 ATP6V1C2 DGKE DEAF1 LEP SH2D3C CDH11 CNTN2 PRNP COL4A4 ROPN1B TRH SLC25A15 PHOX2B CTNND2 CHRNB2 RTBDN PLSCR3 HRK FAM53A IRX2 SYT5 CDH13 ALOX15 SACS DEFB104A RIC3 SYT2 KTN1 RGPD5 FBXW5 RAB6B MDGA1 SP8 ASIC1 ARX TLX3 LRRC1 GNAO1 TCL1A SLC39A3 MSC SLC25A6 TSLIG3C CDH7 RBP1 MT1G GPKOW MARCHF6 PRDM12 RASD2 KLK5 MPC1 DAB1 ANKRD24 FEV CRABP1 SLC24A4 PLCD1 TBX5 GDNF OVOL2 KCNJ6 ESR1 MEIOB COL11A2 PALM2AKAP2 GEMIN4 NPBWR1 CADPS CCBE1 ZNF143 UGCG ITGA9 GPR137B ZNF334 EMX2 GPR4 COX5B GRK3 FCAMR GAD2 ARRDC2 LRTM2 CBLN1 MAP9 TEAD2 CYP2A6 PRKCG AKAP12 TMEM256 ANKRD11 WHAMM LIN28B IGFBP1 CSPG5 HOXD4 ZBTB46 NFATC4 HOXD12 TG FBLN1 JAM2 TMEM160 GJD4 CAMK2N2 CTNNA2 E2F7 PRODH RAI1 CADM4 HOXC5 FOXD1 RGS10 MAPK1 REEP1 SVIL ZFYVE28 TEKTL1 RAX MYH10 PRR16 CELF5 SLC10A4 NALF2 PURG NDNF FBXL5 SPEG ESRRG MGLL SST DGKG NPTX1 NECTIN3 HOXD10 KCNK10 UBL4B HOXC11 ANKRD29 ITGA7 FEZF1 PTPRM CILP2 KREMEN2 CNP SLC16A12 ERICH1 CCKBR ADRA1A SLC18A2 ENTR1 HPSE2 TMEM121
